Paper: PMC5575552
Source: Rummagene, which extracts columns of genes from supplementary tables. Genes are given as human symbols even where the study used another organism, and not in the table's order.

Column: PMIC-17-na-s003.xlsx-collagens_and_PGs-Unnamed_1
Caption: Supporting Information material  Click here for additional data file
Genes (184): A1BG, ACAN, ACTC1, ACTN1, ACTN4, ADIPOQ, AEBP1, AFP, AHNAK, ALB, ALDH1A1, ALDH1L1, AMBP, ANGPTL7, ANXA1, ANXA2, ANXA4, ANXA5, ANXA6, ANXA7, APOH, APRT, ASPN, ATP5F1A, ATP5F1B, BGN, C3, CAP1, CAT, CAVIN1, CDC42, CDH13, CEP162, CES1, CFH, CFI, CFL1, CILP, CLTC, CLU, COL11A1, COL11A2, COL12A1, COL14A1, COL15A1, COL18A1, COL1A1, COL1A2, COL2A1, COL3A1, COL4A1, COL4A2, COL5A1, COL5A2, COL5A3, COL6A1, COL6A2, COL6A3, COMP, CORO1C, CPNE1, CRYAB, CSRP1, CYB5R3, CYFIP1, DCN, DES, DPT, DPYSL2, DSTN, ECM1, EEF1A1, EFEMP2, EMILIN1, ENO1, F13A1, FBLN1, FBLN2, FBN1, FETUB, FHL1, FLNA, FMOD, FN1, GAPDHS, GLUD1, GNAI2, GSN, GSTT1, H2AC14, H4C1, HADHA, HAPLN1, HBB, HMGB1, HNRNPH1, HNRNPK, HNRNPR, HRG, HSPA1A, HSPB1, HSPG2, HTRA1, IKBKB, IQGAP1, ITIH1, ITIH2, KIF20A, KRT10, KRT5, LAMB2, LDHA, LDHB, LGALS3, LMNA, LMNB2, LOX, LUM, MACROH2A1, MAMDC2, MAST4, MATR3, MDH1, MECP2, MFGE8, MMP3, MSN, MYH10, MYH11, MYH9, MYO1C, MYOC, NID1, NID2, OGN, OLFML1, PCOLCE, PCOLCE2, PDIA3, PGD, PKM, PLA2G2A, PLEC, PLG, PLS3, POSTN, PPL, PRDX1, PRDX6, PRELP, PYGB, QSOX1, RAB1B, RAP1B, RPL13A, RPS3, RPS5, S100A10, SDHA, SELENBP1, SERPINC1, SERPINF1, SFPQ, SOD1, SORBS2, SPTAN1, SPTBN1, TF, TGFBI, THBS1, THBS4, TLN1, TNC, TNXB, TPM4, UBA1, UBA52, VCAN, VCL, VDAC2, VIM, VTN, XDH, YWHAQ

Column: PMIC-17-na-s002.xlsx-Proteins_in_four_methods-Unnamed_1
Caption: Supporting Information material  Click here for additional data file
Genes (268): A1BG, A2M, ABI3BP, ACAN, ACTA2, ACTB, ACTC1, ACTN1, ACTN4, ADIPOQ, ADK, AEBP1, AHNAK, AKR1C3, ALB, ALDH1A1, ALDH1L1, ALDOA, AMBP, ANGPTL7, ANXA1, ANXA11, ANXA2, ANXA4, ANXA5, ANXA6, ANXA7, ANXA8, AOX1, APOH, APRT, ARPC4, ASPN, ATP5F1A, ATP5F1B, BGN, C3, CANX, CAP1, CAT, CAV1, CAVIN1, CDC42, CDH13, CFH, CFI, CFL1, CHAD, CILP, CLEC3B, CLTC, CLU, COL11A1, COL12A1, COL14A1, COL15A1, COL18A1, COL1A2, COL2A1, COL3A1, COL4A1, COL4A2, COL5A1, COL5A2, COL5A3, COL6A1, COL6A2, COL6A3, COMP, CORO1C, CRYAB, CSRP1, CYB5R3, DCN, DDOST, DDX60, DES, DPT, DPYSL2, DPYSL3, DSTN, ECM1, EEF1A1, EEF2, EFEMP2, EHD3, EIF4A1, EIF4A2, EMILIN1, ENO1, EZR, F13A1, FBLN1, FBLN2, FBN1, FETUB, FHL1, FLNA, FMOD, FN1, GAPDH, GNAI2, GNB1, GSN, GSTP1, H1-2, H2AC12, H2AC19, H2AC7, H2BC11, H2BC12, H2BC13, H2BC14, H2BC15, H2BC18, H2BC21, H2BC3, H2BC5, H3-3A, H3-4, H3C11, HADHA, HAPLN1, HBB, HMGB1, HNRNPA2B1, HNRNPDL, HNRNPH1, HNRNPK, HNRNPL, HNRNPM, HNRNPR, HNRNPU, HP1BP3, HRG, HSPA1A, HSPA8, HSPB1, HSPG2, HTRA1, ID1, IGFBP6, IQGAP1, ITIH1, ITIH2, KRT1, KRT2, KRT31, KRT33A, KRT33B, KRT76, KRT83, LAMA5, LAMB2, LAMC1, LDHA, LDHB, LGALS3, LMNA, LMNB2, LOX, LRP1, LUM, LYZ, MACROH2A1, MAMDC2, MDH1, MDH2, MECP2, MFGE8, MGP, MMP3, MSN, MTHFD1, MYH10, MYH11, MYH9, MYO1C, MYO1D, MYOC, NID1, NID2, NONO, NUCLEOLIN, OGN, OLFML1, OLFML3, P4HB, PCOLCE, PCOLCE2, PEBP1, PGK1, PGM2, PKM, PLA2G2A, PLEC, PLG, PLS3, PNP, POSTN, PRDX1, PRDX6, PRELP, PYGB, QSOX1, RAP1A, RAP1B, RBMX, RDX, RHOC, RNASE4, RPL12, RPL13, RPL18, RPL18A, RPL24, RPL31, RPS27A, RPS3, RPS8, RPS9, S100A10, S100A4, SCN2A, SELENBP1, SERPINA1, SERPINC1, SERPIND1, SERPINF1, SFPQ, SLC1A4, SLC29A1, SOD1, SORBS2, SPTAN1, SPTBN1, TF, TGFBI, THBS1, THBS4, THY1, TINAGL1, TKT, TLN1, TMED10, TMPO, TNC, TNN, TNXB, TPM1, TPM2, TPM3, TPM4, TUBA1A, TUBA1C, TUBB, TUBB2B, UBA1, UBA52, UBB, VAT1, VCL, VDAC2, VIM, VTN, XDH, YWHAG, YWHAZ

Column: PMIC-17-na-s002.xlsx-Proteins_in_just_GnHCl-ID
Caption: Supporting Information material  Click here for additional data file
Genes (214): A1BG, A2M, ABI3BP, ACAN, ACTC1, ACTN1, ACTN4, ADIPOQ, ADK, AEBP1, AHNAK, AKR1C3, ALB, ALDH1A1, ALDH1L1, ALDOA, AMBP, ANGPTL7, ANXA1, ANXA11, ANXA2, ANXA4, ANXA5, ANXA6, ANXA7, ANXA8, AOX1, APRT, ARPC4, ASPN, ATP5F1A, ATP5F1B, BGN, C3, CAP1, CAT, CAV1, CAVIN1, CDC42, CDH13, CHAD, CILP, CLTC, CLU, COL12A1, COL14A1, COL15A1, COL18A1, COL1A1, COL1A2, COL2A1, COL3A1, COL4A2, COL5A1, COL5A2, COL6A1, COL6A2, COL6A3, COMP, CORO1C, CRYAB, CSRP1, DCN, DDOST, DES, DPT, DPYSL2, DPYSL3, ECM1, EEF1A1, EEF2, EFEMP2, EHD3, EIF4A1, EIF4A2, EMILIN1, ENO1, F13A1, FBLN1, FBLN2, FBN1, FETUB, FHL1, FLNA, FMOD, FN1, GAPDH, GNAI2, GNB1, GSN, GSTP1, H1-2, H2BC11, H2BC12, H2BC13, H2BC14, H2BC15, H2BC18, H2BC21, H2BC3, H2BC5, H3-3A, HAPLN1, HBB, HNRNPK, HNRNPL, HNRNPM, HNRNPR, HNRNPU, HRG, HSPA1A, HSPB1, HSPG2, HTRA1, IGFBP6, IQGAP1, ITIH1, ITIH2, KRT1, LAMA5, LAMB2, LAMC1, LDHA, LDHB, LGALS3, LMNA, LMNB2, LOX, LRP1, LUM, LYZ, MACROH2A1, MAMDC2, MDH1, MDH2, MFGE8, MGP, MMP3, MSN, MTHFD1, MYH10, MYH11, MYH9, MYO1C, MYO1D, MYOC, NID1, NID2, NONO, NUCLEOLIN, OGN, OLFML1, OLFML3, P4HB, PCOLCE, PCOLCE2, PGK1, PGM2, PKM, PLA2G2A, PLEC, PLG, PLS3, PNP, POSTN, PRDX6, PRELP, PYGB, QSOX1, RAP1A, RAP1B, RHOC, RPS27A, RPS3, S100A10, S100A4, SCN2A, SELENBP1, SERPINA1, SERPINC1, SERPIND1, SERPINF1, SFPQ, SLC29A1, SPTAN1, SPTBN1, TF, TGFBI, THBS1, THBS4, TIMP3, TINAGL1, TKT, TLN1, TMED10, TNC, TNN, TNXB, TPM1, TPM2, TPM3, TPM4, TUBB, TUBB2B, UBA1, UBA52, UBB, VAT1, VCL, VDAC2, VIM, VTN, XDH, YWHAZ

Column: PMIC-17-na-s002.xlsx-Proteins_in_just_RapiGest-To
Caption: Supporting Information material  Click here for additional data file
Genes (102): ABI3BP, ACTB, ACTG1, AEBP1, AHNAK, ALB, AMBP, ANGPTL7, ANXA1, ANXA2, APOH, BGN, CAT, CDH13, CFH, CFL1, CILP, CLEC3B, CLU, COL11A1, COL12A1, COL15A1, COL18A1, COL1A1, COL1A2, COL2A1, COL3A1, COL4A1, COL4A2, COL5A1, COL5A2, COL5A3, COL6A1, COL6A2, COL6A3, COMP, CRYAB, CSRP1, DCN, DES, DSTN, ECM1, EEF1A1, EMILIN1, FBN1, FHL1, FLNA, FMOD, FN1, GSN, H1-2, H2BC11, H2BC12, H2BC13, H2BC14, H2BC15, H2BC18, H2BC3, H2BC5, H3-3A, H3-4, H3C11, HBB, HMGB1, HNRNPA2B1, HNRNPK, HP1BP3, HRG, HSPA1A, HSPB1, HSPG2, HTRA1, IGFBP6, KRT1, LMNA, LOX, LUM, MACROH2A1, MECP2, MYH11, MYOC, NUCLEOLIN, OGN, PCOLCE, PKM, PLEC, PRDX1, PRELP, RBMX, RPL24, SCN2A, SELENBP1, SOD1, SORBS2, THBS1, THBS4, TMPO, TNC, TNXB, TUBA1A, TUBA1C, VIM

Column: PMIC-17-na-s002.xlsx-Proteins_in_GnHCl_and_RapiGest-ID
Caption: Supporting Information material  Click here for additional data file
Genes (127): A1BG, ABI3BP, ACAN, ACTB, ACTG1, ADIPOQ, AEBP1, AHNAK, ALB, ALDOA, AMBP, ANGPTL7, ANXA1, ANXA2, ASPN, ATP5F1A, BGN, CAT, CAVIN1, CDH13, CFI, CFL1, CILP, CLU, COL11A1, COL12A1, COL15A1, COL1A1, COL2A1, COL3A1, COL4A1, COL4A2, COL5A1, COL5A2, COL6A1, COL6A2, COL6A3, COMP, CRYAB, CSRP1, DCN, DDX60, DES, DPT, DPYSL2, DPYSL3, DSTN, EEF1A1, EMILIN1, ENO1, EZR, FBLN1, FBLN2, FBN1, FHL1, FLNA, FMOD, FN1, GNB1, GSN, H1-2, H2AC12, H2AC19, H2AC7, H2BC11, H2BC12, H2BC13, H2BC14, H2BC15, H2BC18, H2BC21, H2BC3, H2BC5, H3-3A, H3-4, H3C11, HBB, HNRNPU, HP1BP3, HRG, HSPA1A, HSPA8, HSPB1, HSPG2, HTRA1, IGFBP6, ITIH1, KRT1, LMNA, LOX, LUM, MECP2, MFGE8, MSN, MYOC, NUCLEOLIN, OGN, PCOLCE, PEBP1, PKM, PLA2G2A, PRDX1, PRELP, RDX, RNASE4, RPL12, RPL13, RPL24, RPL31, RPS27A, RPS8, SCN2A, SFPQ, TF, TGFBI, THBS1, THBS4, THY1, TNC, TNXB, TUBA1A, TUBA1C, UBA52, UBB, VDAC2, VIM, VTN

Column: PMIC-17-na-s002.xlsx-GnHCl_followed_by_RapiGest-ID
Caption: Supporting Information material  Click here for additional data file
Genes (192): A2M, ACAN, ACTA2, ACTC1, ACTG2, ACTN4, ADIPOQ, AEBP1, AHNAK, AKR1C3, ALB, ALDOA, AMBP, ANGPTL7, ANXA1, ANXA2, ANXA4, ANXA5, ANXA6, ANXA7, ARPC4, ASPN, ATP5F1A, ATP5F1B, BGN, CANX, CAT, CAV1, CAVIN1, CDC42, CDH13, CFH, CFL1, CHAD, CILP, CLTC, CLU, COL11A1, COL12A1, COL14A1, COL15A1, COL1A1, COL1A2, COL2A1, COL3A1, COL4A2, COL5A1, COL5A2, COL6A1, COL6A2, COL6A3, COMP, CORO1C, CRYAB, CYB5R3, DCN, DES, DPT, DPYSL2, DSTN, EEF1A1, EEF2, EFEMP2, EMILIN1, ENO1, F13A1, FBLN1, FBLN2, FBN1, FETUB, FHL1, FLNA, FMOD, FN1, GNAI2, GNB1, GSN, GSTP1, H1-2, H2BC11, H2BC12, H2BC13, H2BC14, H2BC15, H2BC18, H2BC21, H2BC3, H2BC5, H3-3A, HADHA, HAPLN1, HBB, HMGB1, HNRNPDL, HNRNPH1, HNRNPK, HNRNPL, HNRNPR, HNRNPU, HP1BP3, HRG, HSPA1A, HSPA8, HSPB1, HSPG2, HTRA1, IGFBP6, IQGAP1, ITIH1, KRT1, KRT2, KRT31, KRT33A, KRT33B, KRT76, KRT83, LAMA5, LAMB2, LAMC1, LDHA, LGALS3, LMNA, LMNB2, LOX, LUM, MACROH2A1, MAMDC2, MECP2, MFGE8, MMP3, MSN, MTHFD1, MYH10, MYH11, MYH9, MYO1C, MYOC, NID2, NUCLEOLIN, OGN, OLFML1, OLFML3, PCOLCE, PCOLCE2, PGK1, PKM, PLA2G2A, PLEC, PLS3, POSTN, PRDX1, PRELP, PYGB, QSOX1, RAP1A, RAP1B, RHOC, RPL13, RPL18, RPL18A, RPS27A, RPS3, RPS8, RPS9, SCN2A, SELENBP1, SERPINC1, SERPINF1, SFPQ, SLC1A4, SPTAN1, SPTBN1, TF, TGFBI, THBS1, THBS4, THY1, TKT, TLN1, TNC, TNXB, TUBB, UBA1, UBA52, UBB, VAT1, VCL, VDAC2, VIM, VTN, XDH, YWHAG

Column: PMIC-17-na-s001.xlsx-Protein_in_all_three_methods-Unnamed_1
Caption: Supporting Information material  Click here for additional data file
Genes (329): A1BG, A2M, ACAN, ACAT1, ACTA1, ACTB, ACTC1, ACTN4, AEBP1, AHCY, AHNAK, AKR1A1, ALB, ALDH2, ALDOA, ALDOC, AMBP, ANGPTL7, ANXA1, ANXA11, ANXA2, ANXA4, ANXA5, ANXA6, ANXA7, ANXA8, APOA1, APOA2, APOH, AQP1, ASPN, ATL3, ATP5F1A, ATP5F1B, ATP5F1C, ATP5PD, ATP5PO, BGN, C2, C4A, CALD1, CALM1, CALM2, CALM3, CAP1, CAPG, CAT, CAV1, CAVIN1, CAVIN3, CDH13, CES1, CFH, CFI, CFL1, CHAD, CILP, CILP2, CKAP4, CLEC3B, CLU, COL12A1, COL14A1, COL15A1, COL18A1, COL1A1, COL1A2, COL3A1, COL5A1, COL5A2, COL6A1, COL6A2, COL6A3, COMP, COX5A, COX5B, CRYAB, CYB5R3, CYFIP1, DCN, DES, DPYSL2, DPYSL3, ECHS1, ECM1, EEF1A1, EEF2, EFEMP2, EMILIN1, ENO1, FBLN1, FBLN2, FBN1, FGA, FGB, FGG, FLNA, FMOD, FN1, GAPDH, GDI2, GLIPR2, GLUD1, GNB1, GNB2, GNB4, GPI, GSN, H1-2, H2AC11, H2AC12, H2AC14, H2AC18, H2AC19, H2AC21, H2AC25, H2AC4, H2AC7, H2AC8, H2AJ, H2AZ2, H2BC12, H2BC26, H3-3B, H3-4, H3C13, HADH, HADHA, HAPLN1, HBB, HK1, HMGB1, HNRNPA2B1, HNRNPA3, HNRNPD, HNRNPH1, HNRNPK, HNRNPM, HNRNPU, HP, HP1BP3, HSD17B10, HSP90B1, HSPA1A, HSPA1L, HSPA5, HSPA8, HSPB1, HSPB6, HSPD1, HSPE1, HSPG2, HTRA1, ID1, IGFBP6, IGLL5, IQGAP1, ITGAV, ITGB1, ITIH1, ITIH2, ITIH5, KERA, KRT1, KRT10, KRT16, KRT5, KRT6A, KRT75, LAMB2, LDHA, LDHB, LGALS3, LMCD1, LMNA, LMNB2, LOX, LRPAP1, LTBP2, LUM, LYZ, MAMDC2, MAP4, MDH2, MECP2, MFAP4, MFGE8, MGP, MSN, MTHFD1, MYH10, MYH11, MYH9, MYL3, MYL6, MYO1C, MYOC, NID2, NME1-NME2, NUCLEOLIN, OGN, OLFML1, OLFML3, P4HB, PAICS, PCOLCE, PCOLCE2, PDHB, PDIA3, PDIA6, PEBP1, PEF1, PFN1, PGK1, PGM1, PHB1, PHB2, PKM, PLEC, PLG, PLS3, PNP, PPIA, PPIB, PRDX1, PRDX6, PRELP, PTBP1, QSOX1, RAB5B, RAP1A, RAP1B, RARRES2, RBM3, RBMX, RNASE4, RPL10A, RPL11, RPL12, RPL13, RPL14, RPL18, RPL18A, RPL22, RPL23, RPL23A, RPL24, RPL26, RPL26L1, RPL27, RPL30, RPL31, RPL4, RPL6, RPL7, RPL7A, RPS11, RPS16, RPS17, RPS18, RPS19, RPS2, RPS24, RPS25, RPS3, RPS3A, RPS7, RPS9, RRBP1, S100A10, S100A11, S100A4, SCN2A, SDCBP, SDHB, SELENBP1, SEPTIN7, SERPINA10, SERPINC1, SERPINE2, SERPINF1, SERPINH1, SH3BGRL3, SH3GL2, SNRPD3, SOD2, SPON2, SPTAN1, SPTBN1, SRI, TAGLN, TAGLN2, TF, TGFBI, THBS1, THBS4, TIMP3, TINAGL1, TKT, TLN1, TMED10, TNC, TNMD, TNN, TNNI1, TNXB, TPI1, TPM2, TPM4, TTN, TUBA1A, TUBA1B, TUBA1C, TUBB, TUBB2B, TUBB6, TYMP, UBA1, UQCRC2, VCAN, VCL, VCP, VDAC2, VIM, VIT, VTN, WDR1, XDH, YWHAB

Column: PMIC-17-na-s001.xlsx-Proteins_in_just_GnHCl-Protein
Caption: Supporting Information material  Click here for additional data file
Genes (243): A1BG, A2M, ACAN, ACAT1, ACTB, ACTC1, ACTN4, AHCY, AHNAK, ALB, ALDH2, ALDOA, ALDOC, AMBP, ANGPTL7, ANXA1, ANXA2, ANXA5, ANXA6, APOA1, APOA2, APOH, ASPN, ATP5F1A, ATP5F1B, ATP5F1C, ATP5PD, BGN, C2, C4A, CAP1, CAPG, CAT, CAVIN1, CFH, CFI, CFL1, CHAD, CILP, CILP2, CLEC3B, CLU, COL12A1, COL14A1, COL15A1, COL18A1, COL1A1, COL1A2, COL3A1, COL5A1, COL6A1, COL6A2, COL6A3, COMP, CRYAB, CYB5R3, CYFIP1, DCN, DPYSL2, DPYSL3, ECHS1, ECM1, EEF1A1, EEF2, EFEMP2, EMILIN1, ENO1, FBLN1, FBLN2, FGA, FGB, FGG, FLNA, FMOD, FN1, GAPDH, GDI2, GLUD1, GNB1, GNB2, GNB4, GPI, GSN, H1-2, H2AC19, H2AC21, H2AZ2, H2BC12, H3-3B, HADH, HADHA, HAPLN1, HBB, HK1, HMGB1, HNRNPA3, HNRNPD, HNRNPH1, HNRNPK, HNRNPM, HNRNPU, HP, HP1BP3, HSD17B10, HSP90B1, HSPA1A, HSPA5, HSPA8, HSPB1, HSPB6, HSPD1, HSPG2, HTRA1, IGFBP6, IGLL5, ITIH1, ITIH2, ITIH5, KERA, KRT1, KRT5, KRT6A, KRT75, LAMB2, LDHA, LDHB, LGALS3, LMCD1, LMNA, LOX, LUM, LYZ, MAMDC2, MDH2, MFAP4, MFGE8, MGP, MSN, MTHFD1, MYH10, MYH11, MYH9, MYO1C, MYOC, NID2, NME1-NME2, NUCLEOLIN, OGN, OLFML3, PCOLCE, PCOLCE2, PDHB, PDIA3, PDIA6, PEBP1, PEF1, PGK1, PGM1, PKM, PLEC, PLG, PLS3, PNP, PPIA, PPIB, PRDX1, PRDX6, PRELP, PTBP1, QSOX1, RAB5B, RAP1A, RAP1B, RBM3, RPL10A, RPL11, RPL12, RPL13, RPL14, RPL18, RPL18A, RPL22, RPL23, RPL23A, RPL24, RPL27, RPL30, RPL4, RPL6, RPL7, RPL7A, RPS11, RPS16, RPS18, RPS19, RPS2, RPS24, RPS25, RPS3, RPS3A, RPS9, RRBP1, S100A10, S100A11, S100A4, SCN2A, SDCBP, SDHB, SELENBP1, SEPTIN7, SERPINA10, SERPINC1, SERPINE2, SERPINF1, SERPINH1, SNRPD3, SOD2, TAGLN, TAGLN2, TF, TGFBI, THBS1, THBS4, TIMP3, TINAGL1, TKT, TLN1, TNC, TNMD, TNXB, TPI1, TUBB, TUBB2B, TUBB6, TYMP, UBA1, VCL, VCP, VDAC2, VIM, VTN, WDR1, XDH

Column: PMIC-17-na-s001.xlsx-Protein_in_just_Urea-To
Caption: Supporting Information material  Click here for additional data file
Genes (179): A2M, ACTA1, ACTN4, AEBP1, AHNAK, AKR1A1, ALB, ALDOA, ALDOC, ANGPTL7, ANXA1, ANXA11, ANXA2, ANXA4, ANXA5, ANXA6, ANXA7, APOA1, APOA2, APOH, ASPN, ATP5F1A, ATP5F1B, ATP5F1C, ATP5PD, ATP5PO, BGN, CALD1, CAPG, CAT, CAVIN1, CAVIN3, CFH, CFL1, CHAD, CILP, CILP2, CLU, COL12A1, COL14A1, COL15A1, COL18A1, COL1A1, COL1A2, COL3A1, COL6A1, COL6A2, COL6A3, COMP, COX5A, COX5B, CRYAB, DCN, DES, DPYSL2, EEF1A1, EMILIN1, ENO1, FBLN1, FBLN2, FGA, FGB, FGG, FLNA, FMOD, FN1, GAPDH, GLUD1, GSN, H1-2, H2AC19, H2AC21, H2AZ2, H2BC26, H3-3B, H3-4, H3C13, HAPLN1, HBB, HMGB1, HNRNPA2B1, HNRNPD, HNRNPK, HSD17B10, HSPA1A, HSPA5, HSPA8, HSPB1, HSPE1, HSPG2, HTRA1, ITIH1, ITIH2, ITIH5, KERA, LGALS3, LMNA, LMNB2, LOX, LRPAP1, LTBP2, LUM, LYZ, MAMDC2, MAP4, MDH2, MECP2, MFGE8, MGP, MSN, MYH9, MYL3, MYOC, NID2, NME1-NME2, NUCLEOLIN, OGN, OLFML1, OLFML3, PCOLCE, PCOLCE2, PDIA3, PEBP1, PFN1, PGK1, PHB1, PHB2, PKM, PLEC, PLG, PNP, PPIA, PPIB, PRDX1, PRELP, QSOX1, RARRES2, RBMX, RNASE4, RPL23A, RPL26, RPL26L1, RPL27, RPL31, RPS17, RPS19, RPS24, RPS25, RPS7, RRBP1, S100A10, S100A11, S100A4, SCN2A, SERPINF1, SERPINH1, SH3GL2, SNRPD3, SOD2, SPON2, SPTAN1, SRI, TAGLN2, TF, TGFBI, THBS1, THBS4, TIMP3, TINAGL1, TLN1, TNC, TNNI1, TNXB, TPI1, TTN, UQCRC2, VCP, VIM, VIT

Column: PMIC-17-na-s001.xlsx-Protein_in_just_RapiG-To
Caption: Supporting Information material  Click here for additional data file
Genes (120): ACAN, AEBP1, AHNAK, ALB, AMBP, ANXA1, ANXA2, ANXA4, ANXA8, AQP1, ATL3, ATP5F1A, ATP5F1B, BGN, CALM1, CALM2, CALM3, CAT, CAV1, CAVIN1, CAVIN3, CDH13, CFL1, CILP, CILP2, CKAP4, CLU, COL12A1, COL14A1, COL15A1, COL1A1, COL1A2, COL3A1, COL5A1, COL5A2, COL6A1, COL6A2, COL6A3, COMP, CRYAB, CYB5R3, DCN, DPYSL2, DPYSL3, EEF1A1, FBLN2, FBN1, FLNA, FMOD, FN1, GAPDH, GLIPR2, GSN, H2AC11, H2AC12, H2AC14, H2AC18, H2AC19, H2AC21, H2AC25, H2AC4, H2AC7, H2AC8, H2AJ, H3-3B, H3-4, H3C13, HAPLN1, HSPA1A, HSPA1L, HSPA5, HSPB1, HSPG2, HTRA1, IQGAP1, ITGAV, ITGB1, ITIH1, ITIH2, KRT1, KRT10, KRT16, LAMB2, LMNA, LOX, LUM, MAMDC2, MFGE8, MYH10, MYH9, MYL6, MYOC, NID2, OGN, P4HB, PAICS, PKM, PLEC, PRELP, RBM3, RPS3, SERPINF1, SH3BGRL3, SPTBN1, THBS1, THBS4, TMED10, TNC, TNN, TNXB, TPM2, TPM4, TUBA1A, TUBA1B, TUBA1C, TUBB, VCAN, VIM, VTN, YWHAB
